Gene lists read by software from the paper's tables and supplementary files (Rummagene). Names were converted to human gene symbols, whatever the organism studied; row order is not kept.

Genes (8): SLC1A5, EIF4B, UQCRC2, MCRIP2, ODC1, WDR33, C3, HACD3
Column: jcav09p3755.nxml--Gene_symbol
Caption: further study. The summary of 8 circRNAs validated by qRT-PCR were showed in Table **2**  8 differently expressed circRNAs validated by qRT-PCRC3UQCRC2PTPLAD1WDR33EIF4BFAM195ASLC1A5ODC1

Paper: PMC6216014
